Source: Rummagene, which extracts columns of genes from supplementary tables. Genes are given as human symbols even where the study used another organism, and not in the table's order.

Genes (34): APRT, ZBED5, ID3, PIGP, MRPL17, H3C4, ARL14, PFN1, TPT1, H2AC15, EEF1A1, PSMB5, RPL37A, PRICKLE3, C6orf120, LGALS3, SFN, HSP90B1, RPL9, OARD1, RNF103, H3C10, H2BC21, UBE2C, MRPL53, H2AC20, TMX1, TMEM263, DDIT4, OR6C70, RPS6, H2BC11, DDX5, H4C5
Column: mjad044_supplemental_file.pdf-1-LOC105376114

Genes (43): PSMG3, RPL13A, PMAIP1, PANK1, RPL26, RPL22L1, ZSCAN31, RRM2, H2AZ1, H2BC18, RBM12B, MRS2, EIF4A1, COA5, TCP1, AMZ2, FUCA2, RPL12, CCNG1, CETN3, POLR2K, IMPDH2, ENY2, HSPD1, ZSCAN9, CDKN3, HNRNPK, TGIF1, ADM, POMP, RPL10A, SET, TYW2, H2AC8, RPL18A, EEF1B2, ATP5F1B, TDP2, ATF4, RPSA, PHF10, NOP16, RPLP0
Column: mjad044_supplemental_file.pdf-2-TOLLIP-AS1

Genes (38): TYSND1, FZD6, H4C14, CWC15, DALRD3, RPS2, FADS1, RFC4, IVNS1ABP, HMGCS1, ZNF596, H4C15, H2BC5, CCNL1, RPS12, ELMO1, USP1, H2BC4, RMDN1, ARFIP2, FRA10AC1, EMC2, LYRM2, JUNB, MRPL35, H4C8, SERINC1, NAXE, FSTL3, H2BC7, NCOA7, TYW3, PPIC, HSPA8, RBM39, TXNL4B, ABHD13, TAF2
Column: mjad044_supplemental_file.pdf-3-H4C2

Genes (43): TRIM13, LDHB, HDGF, ZNF195, COPS6, DUT, RPS3A, CSTF1, RNASEH2B, MRTFB, TMEM167A, PDCD10, S100A16, SLC1A3, EIF2A, HNRNPA0, ENO1, RPS11, NFKBIZ, TRA2B, PPP1CB, RNF6, H4C3, MYL6, MRPL13, MTF1, SEPTIN7, SMG7, B3GALT9, SFPQ, XPA, NUP58, H4C11, PLAGL1, RPL37, RPL34, FIGNL1, HMMR, RNF146, OXR1, PAM, PGM2, SCD
Column: mjad044_supplemental_file.pdf-4-SNHG32

Genes (49): EIF4G2, GEN1, ECPAS, SLIT2, CCNI, TDG, HERPUD1, MRPS22, WTAP, POLR1E, RXYLT1, HIBADH, RPL5, H2BC12, SRSF7, DDX6, TBL1XR1, PPIA, DNAJC13, MAT2A, TFRC, RABGGTB, EBAG9, CD83, DRD3, TBC1D7, SERBP1, MBLAC2, UBC, ETV3, PGGT1B, AZIN1, PTCD3, PTS, KDM3A, CUL5, ELL2, SRSF3, ZNF518A, KIAA0586, APEX1, ATXN7L3B, GORAB, PTAR1, MCMBP, POLR3F, PIGV, MIA2, MT1X
Column: mjad044_supplemental_file.pdf-5-LAMTOR1

Genes (51): TBC1D23, HSPH1, AQR, CEP57, PDCD6IP, MTRR, LIPT2, COPS8, TRIP4, EIF3E, PIAS2, SNAI2, USP24, SRRM1, RPL10, H4C4, EXOSC8, GPD2, MRRF, HMGB2, NUDCD2, FTCDNL1, H4C12, THUMPD2, STAT1, DLG2, HAPSTR1, KDM2A, TNPO1, LRRIQ3, LDHA, RAD23B, CUL4B, ECI2, KDM4D, ZMYM4, TTC13, NABP1, CAP1, MSANTD4, HEATR5A, ANXA2, CAV1, SLC35G1, MRPS27, METTL4, SLC38A2, KLF7, FAM217B, ZNF326, RNF13
Column: mjad044_supplemental_file.pdf-6-RBBP5

Genes (51): TTC17, B3GALNT2, RMI1, SART3, NDUFAF5, DZANK1, NASP, COBLL1, CZIB, NCOA5, RBPJ, EPHA4, YWHAQ, RND3, TSEN15, MRPL39, RIDA, GCLC, PPM1A, RAB22A, VAMP4, ZFC3H1, ZBTB20, DDX59, CIRBP, ALKBH1, DESI2, DORIP1, TRMO, GTPBP8, SYNCRIP, PIKFYVE, ANLN, RPL28, TIA1, MAPDA, SENP6, OPN3, CRADD, EGLN3, ORMDL1, ARL6IP1, ASCC3, ADRB2, PSMD14, IFT88, ADD3, RPL24, ARL6IP6, ELF2, KPNA1
Column: mjad044_supplemental_file.pdf-7-DDX60

Genes (52): RAB4A, C6orf52, GALNT7, DNAJB4, ICE2, SP3, BUB3, UFL1, ETNK1, IFI16, KLHL7, USP45, MTTP, CCDC14, CDC16, TSC22D2, ZFP1, PAPOLA, MATR3, ODF2L, USO1, NCBP2, PBX1, PERP, RPL7L1, MTRF1L, COPB1, CASD1, SRSF5, AHCTF1, ARRDC3, RBM18, STK26, PPP4R3A, TTPAL, AGPS, FAM117B, SRSF6, UAP1, MTHFS, UXT, ZSCAN20, ELK4, NDEL1, SKIL, MEF2A, ARHGEF9, SPTSSA, E2F3, MAPK1IP1L, OSGEPL1, UGCG
Column: mjad044_supplemental_file.pdf-8-BCLAF1

Genes (54): DHX9, SNX5, NREP, ETAA1, HNRNPH1, VPS45, RCOR3, GABPB1, C12orf57, CITED2, TOE1, ZC3H6, CLCN3, NAA16, NDUFA12, MBNL2, TTI1, PAIP1, ZNF317, JAG1, FAM162A, ATE1, TMX4, UBE2G2, SF1, RASA2, KLHL28, VDAC3, MYNN, UQCC2, SIAH1, RCC1, ARL5A, GCSAML, RPL3, PLK4, NUCKS1, COG2, PMS1, CLOCK, JPT1, PARVA, CARNMT1, DCAF5, HPS3, HPS5, MRPS35, XRCC4, S100PBP, VIPAS39, NFX1, ATL2, ACYP2, SRSF2
Column: mjad044_supplemental_file.pdf-9-ING1

Genes (51): JMJD1C, RARS2, AGK, THBS4, ANKRD6, DCAF8, ZBTB25, NOA1, GNAS, CPLANE1, RPS27, SH3RF2, UGDH, TPI1, ACSL3, INTS10, GABRE, PXT1, WDR74, NUP37, STX18, SEC22C, SF3B3, INTS6, CEP43, SRSF11, SNX13, SLC15A4, GTF2A1, RBM12, PTCD2, SAT1, MYC, NSF, JADE1, EFR3A, CREB1, PNPLA3, TMCC1, PTPN2, UBE2D3, UBE2D4, NET1, TGFBI, HSP90AB1, EDRF1, YWHAH, FSAF1, DRC8, YIPF6, YAE1
Column: mjad044_supplemental_file.pdf-10-C1orf43

Genes (59): ACOT9, PIK3R3, ABHD17B, TMED2, ADGRA3, PSMC4, MDM4, CTC1, ABHD5, IPO7, ACER3, MYOF, WWP2, ACTR3, ABHD14A-ACY1, OSBPL3, ACAP2, ATF3, ADH1A, APTX, SLC30A6, SCLT1, REEP3, DCAF16, STOM, AEBP2, SLC38A1, PIGK, CRLS1, CENPL, USP8, MRPL40, GDA, ACTG1, QSER1, POLR2A, AMD1, NETO2, CCDC125, ACKR4, NPM1, RHOB, SLC25A3, ZNF576, BTBD1, ABCD3, PABPC1, WDR27, PSMD7, STK17A, CALM1, RBM34, RBM7, DOCK5, CEP78, SLC25A26, NXF1, SAV1, RALGPS2
Column: mjad044_supplemental_file.pdf-11-PLEKHM3

Genes (62): BTG3, ARPP21, CCDC80, ARHGDIA, CDKL1, CACNA2D1, CCSER1, CDV3, CDKN2B, BRWD1, CDK6, CD58, ATP11B, APPBP2, CAMK4, CDC27, BRCA2, AFG3L2, ATMIN, BRAF, C15orf61, ARHGEF12, CCDC112, CASK, ASS1, C1orf216, CD46, CAPZA2, ASPH, CDC42, CDKN2A, AUNIP, ARGLU1, CCDC54, CEBPD, BUB1B, ANKRD17, ALG6, AGBL3, ANKS1B, CBX3, C5orf24, BBS4, ARIH1, CARD18, APP, ARF6, ATF7IP, CBLB, BTBD9, CCNB1IP1, ASH1L, BTF3L4, ALG2, CALCRL, CCN2, CAND1, MACIR, BICC1, BMAL2, AQP11, CAPRIN1
Column: mjad044_supplemental_file.pdf-12-AFG1L

Genes (57): DEFB114, DSCAM, DIPK1A, DGKB, CEP85L, EPGN, CEP76, DTWD2, PABIR2, CFAP299, EXOC6, CNOT1, CISD2, DEPDC4, CNTLN, CMPK1, DLST, ECD, DEFB121, DYNLRB2, CITED4, CHD9, CSRP2, DAB2, CFAP97, DEFB134, CSNK1A1, DDR2, ELAC1, DCUN1D1, EIF4B, DTWD1, EXOSC3, DGUOK, CNTN1, DOCK4, CUL2, EYA4, CHPT1, ERAP1, FAIM, EEF1AKMT3, CLEC4D, ERMP1, DUSP4, DCAF6, DPY19L4, CTDSPL2, ERCC6L, CEP57L1, CYP3A5, DLGAP1, DPH6, COL11A1, CSDE1, EPC1, DYRK1A
Column: mjad044_supplemental_file.pdf-13-CEP192

Genes (62): GLCE, GIMAP8, ICA1, GRSF1, HELQ, GLIS3, H1-0, FCHO2, HINT1, HERC1, HOXD8, HMGA1, FAM177B, HECW2, FXR1, GLMN, GPR15, FNBP1L, HSP90AA1, IL17F, HP1BP3, H1-1, GMPS, FBXL17, FOXJ3, H1-3, H4C9, HELB, FLRT2, IKBIP, FNTA, FANCL, FNIP1, H3C3, FBXL3, FOXO1, IFRD1, FUT8, HES4, GTPBP2, GOLGA4, FH, HNRNPD, FBN2, FSIP1, IFIT5, FER, HTATSF1, HCRTR2, GPX1, FBXO11, IL33R, FGD6, GKN2, FBXO22, FUS, GTF2A2, HMGN2, GULP1, GPR82, GRIFIN, GTF3C6
Column: mjad044_supplemental_file.pdf-14-FAM151B

Genes (49): NFU1, NCOR1, NUP133, OR13C9, NEMP2, OMA1, NCOA4, NSMAF, OR6C4, NUP35, NSMCE4A, NCR3LG1, MS4A14, NDUFS4, MTHFD2, NGLY1, OR6C1, NCKAP1, MITD1, OGFRL1, OSBPL11, OR2M5, NHLRC2, NR4A1, MRPS33, OLFM3, OSBPL8, NTN3, NIP7, MRPL48, MYOZ1, NFIB, NCOA1, MRPS18C, MSH6, MMUT, NCOA3, MLLT10, NUP54, OR10AG1, ORC5, NPHP3, NUFIP2, NUDT19, MOSPD3, NDC1, NDFIP1, OPRPN, NENF
Column: mjad044_supplemental_file.pdf-17-MIR4657

Genes (61): RFX7, RIOX2, PLOD2, PARD3B, PLSCR2, PARP8, POLE4, PTGS2, PHF21A, PIGBOS1, RIC1, RAB6A, PRB4, REV3L, PPP3CB, PRH1-TAS2R14, PRH1, PYHIN1, PIM3, PEX5L, PNISR, RECK, PPP1R9A, RBM26, RAP1B, PPM1L, RMND1, PRXL2C, PTPN12, PTPN18, PATJ, RAB2A, RANBP6, PCTP, RFPL4B, POLI, OXCT1, RHOBTB1, RHBDD2, PRMT9, PPP1R15A, PRKAR2B, RABGAP1, PIGF, RCN2, PHLDA2, PPP3CC, PIK3CB, PSMD5, PCLAF, RMDN2, PDE4D, RAB14, PHACTR4, RBMXL1, RGS4, REV1, PDE7B, P4HA1, PASD1, PFDN2
Column: mjad044_supplemental_file.pdf-18-OTUD4

Genes (44): SH3YL1, SMAP1, RPL36, SDCBP, RPS6KB1, SLC25A22, SMG1, RPS6KA5, SHTN1, RPS16, RYK, RPAP3, SKAP2, SOWAHC, RSL24D1, SESN1, SLF2, SKA3, RPL7, SLC25A6, SPCS3, SGO1, RPS7, SCCPDH, SPIDR, SLC15A2, SETD5, SLC5A4, RTN4, SLC35A3, SERPINI2, SLCO1B1, SLC49A4, RPS20, SMAD4, SLC19A3, SLC25A28, SPMIP7, RPS19, SLC35G2, SLC25A15, SMIM10L1, SGPP1, RRAGB
Column: mjad044_supplemental_file.pdf-19-ROCK1P1

Genes (49): STAG1, TOR1AIP2, TMEM237, TMEM242, TLCD5, THOC7, SRP19, TATDN3, TMEM68, UBE3A, STMP1, TES, TRIM44, SPOPL, TMEM64, TBK1, STAM2, TM9SF3, TAB3, TUBGCP5, TIPARP, TRUB1, TMTC3, STAU2, TPD52L1, UNC13B, TOR1AIP1, BLTP3B, SUCLG2, SWT1, FYRD1, STAT5B, TADA2A, UEVLD, UBXN4, SSR3, UBQLN1, TCN1, SRBD1, UHRF2, TPK1, TLR1, TUBB6, TNKS2, TRIM42, TMEM87A, TTC8, UQCRC2, STK3
Column: mjad044_supplemental_file.pdf-20-SPOP

Genes (49): ZNF705G, ZNF300, ZSWIM6, H2BC8, ZNF76, ZC3H8, ZNF33B, ZMYM2, H3C7, ZNF248, ZXDB, ZWILCH, ZC2HC1B, ZNF714, WARS2, WEE1, VEZT, ZNF143, ZNF138, ZNF91, ZNF738, WNK1, USP25, WDR47, ZNF451, ZNF644, YBX1, VRK2, ZNF701, MCL1, H2BC15, ZC3HAV1L, ZNF254, ZNF561, ZNF90, ZBTB1, ZFP90, TRIM52, ZNF675, WDR43, ZSWIM5, ZC3H12C, ZKSCAN4, ZFP30, CCDC59, XPOT, ZNF438, USP40, ZBTB8A
Column: mjad044_supplemental_file.pdf-21-USP12

Genes (27): AKR1C1, SRSF8, ZNF580, NR3C1, SGK1, ESD, MID1IP1, PDCD5, PNRC2, ZBTB6, MAP4K5, THOC1, PIGW, NFYB, KRCC1, HNRNPC, NDUFV2, EED, KRT18, HSPA13, AKR1C2, MMP13, HEXB, NEK7, SOCS4, SMCHD1, GNPNAT1
Column: mjad044_supplemental_file.pdf-22-PACERR

Genes (29): SCAMP1, STX7, SUPT20H, PSMA3, SNRPB, GNG5, PLS1, ESRRG, H1-10, PSMG1, FBXO30, COMMD6, OCIAD1, ZNF525, GADD45A, RNF19A, ACTL6A, SPATA1, TMEM165, ECT2, DDHD1, RPL36A, ARSK, YLPM1, ZNF322, EIF4E, TRMT5, CDC50A, DHRS7
Column: mjad044_supplemental_file.pdf-23-ASTE1

Genes (28): POLR3C, CCDC50, PPWD1, RTL6, RRAS2, LACC1, PKN2, FAM91A1, SETDB2, WDR44, SLC39A4, BET1L, MIOS, FNDC3A, ZRANB3, FOXQ1, CNPPD1, WASF1, SETD6, EIF1, TXNRD1, IPO8, SOD2, ZNF557, KLF10, DIPK2A, MSH3, DMTF1
Column: mjad044_supplemental_file.pdf-24-PON2

Genes (29): NFE2L2, SERP1, RANBP9, SP100, DIAPH3, SETDB2-PHF11, IL18, TWSG1, RB1, POLA2, NEMF, HIF1A, ZFAND5, MARCHF7, RALGAPA1, L3HYPDH, PHF5A, ALG5, RCBTB2, MAT2B, OCIAD2, CCPG1, NR1D2, RO60, PHC3, TRMT10C, ATG5, TBC1D31, WDHD1
Column: mjad044_supplemental_file.pdf-25-NQO1

Genes (31): DCAF17, PTBP3, RPL36A-HNRNPH2, CCDC122, RBFOX1, COQ9, DNAJB9, EWSR1, RRM2B, RAD21, TYMS, SAYSD1, ATRX, TRIP11, C2CD5, RLIM, EIF2S1, ODC1, UBE2E1, PPIF, BAZ1A, CLN5, HECTD1, SEC23B, IST1, CCN1, BZW1, ENPP1, SCAF8, SMAD1, EXOSC6
Column: mjad044_supplemental_file.pdf-26-FOXC1

Genes (33): ZBTB4, MOCOS, TP53, G3BP1, JUN, AAR2, COX18, AARS1, BTBD3, YWHAB, NRDE2, CHD1L, RPS26, MTERF3, HNRNPAB, ABCC11, ABCB10, PTPRA, ABCA13, AASDH, ABCA12, RPL27A, PRKCI, PGBD2, SUPT16H, MED4, DEK, BCL2L2, ABCB7, PRSS23, COG3, DDX60L, SEPTIN2
Column: mjad044_supplemental_file.pdf-27-NT5DC1

Genes (62): ALDH3A2, AK5, ADAM20, ACIN1, ALG9, ADPRM, ANKRA2, ADIPOR2, ALDH3B1, AFDN, ADAM10, ADA, AGPAT4, ADGRG6, ACYP1, AGA, AKIRIN2, AHI1, ACSL4, ALDH18A1, ACTR10, ACSL1, ACAD11, ACD, ADIRF, AIG1, ACVR1, ANKH, AGPAT1, ANKRD22, ALKBH8, ALOX5AP, ALDH5A1, AKT1S1, ADAT1, ACOT13, AIMP2, ADSS2, ANG, AFF1, ADCK1, AKT3, AMN1, ABHD17C, ACOT8, ADRM1, ACOD1, ALG3, AHSA1, AKAP7, ALG11, ABHD4, ACP6, ACTL10, ACBD3, ALPK1, AIM2, ADGRG1, ACTRT3, ANKMY1, AGO2, ACADM
Column: mjad044_supplemental_file.pdf-28-ABHD16A

Genes (62): ARMCX5-GPRASP2, AQP3, ANKRD50, AP5S1, ATXN1, ARHGAP18, ANP32A, AP4S1, ANKRD37, APCS, APBB2, ARID1B, ATPSCKMT, ARID4A, AP2S1, ATP9A, ATP6V1B2, ASCL3, ARHGAP11A, AP1AR, ATM, ARSA, ATF2, ARCN1, ARFGEF2, APOL2, ARHGAP30, ARFRP1, ARL17A, APOBEC3H, AVL9, ARSB, AP3S1, ARHGAP42, ATP6V1F, ARMC8, DCPH1, ATP5F1E, ATF5, ANKRD34A, ARHGEF40, ARMH1, ATG7, APOBEC3C, ANXA11, APOM, ART1, ASB4, AP5M1, ATAD2, ATP5IF1, ARHGEF2, ARHGEF28, ART5, ATG2B, AXDND1, ANKZF1, ATXN2L, ANTXR2, ARHGAP11A-SCG5, ATP5MF, ASF1A
Column: mjad044_supplemental_file.pdf-29-ANKRD31

Genes (62): BTN3A2, BTD, BCCIP, BMPR1B, C11orf68, BHLHE40, BICRA, C18orf21, C11orf86, C14orf93, C1orf116, BICD1, BRPF3, C11orf65, BCL11B, BBC3, BTN3A3, BOD1L1, BCAT1, BBS10, BAG6, ABTB3, BRMS1, CFAP68, B4GALT5, BTN2A1, C19orf33, BTBD10, BAK1, C18orf54, BTG2, BIRC3, BAD, B4GALT3, BCDIN3D, C16orf95, AIRIM, C14orf119, BLCAP, B3GNT5, BLNK, BRIX1, BCL2L2-PABPN1, B4GALT1, BTF3, C11orf24, C19orf53, BANF1, BCAT2, TOP6BL, CLMB, BLOC1S1, C19orf47, BOLA2, BRD7, FIRRM, BTBD8, BBS9, BTN3A1, BHLHE41, C10orf143, C1GALT1
Column: mjad044_supplemental_file.pdf-30-B3GLCT

Genes (61): ZNG1E, CASP10, CD1E, CCN3, CCDC38, CASP3, CASP1, CC2D1B, CCDC174, C7orf57, C1orf52, ZNG1F, CARD19, CBR4, CAP2, CARD10, CCNH, CCNB1, CABLES2, C1orf56, C1orf53, CARS1, C22orf23, CALR, CCNB2, CCDC85B, CCDC134, CCDC159, CACYBP, CBLN3, CCNQ, CCDC71, C8orf82, C4orf17, CCDC82, CCDC51, CCDC149, CCZ1B, CASP8, C1QTNF6, CD320, TSLIG2, C4orf33, CAPRIN2, DEMA1, CCDC169-SOHLH2, C9orf43, CBR3, CCNC, CCDC169, CAMSAP2, C1orf54, CCDC9, CASP4, CARMIL1, CAPSL, CALM3, CCDC102A, CCDC97, C8orf76, CACNG6
Column: mjad044_supplemental_file.pdf-31-C1orf122

Genes (63): CKB, CEND1, CHCHD2, CHN2, CHRAC1, CLCN4, CEP126, CLDN7, CDC26, COTL1, CDK2, CES5A, CES2, CDH18, CENPW, COG8, COPS9, CHIC1, CNGA1, CENPB, CIAPIN1, CKS2, CEP83, CLCF1, CMTR2, CHTOP, CDK8, CLDND1, CDC42EP2, COPS3, COG6, CEP44, CHTF8, COL4A6, CDK4, CHIC2, CNST, CDK7, CFAP20, CIAO2B, CDC42EP3, CNPY3, CGAS, CHMP5, CENPK, CFD, CLPP, CENPU, CD68, CERT1, COQ2, CEP120, CEBPA, CHMP4A, CHAC2, CDCA3, CDKN1C, CDYL, CNIH3, CDCA5, CNOT9, CMSS1, CEP135
Column: mjad044_supplemental_file.pdf-32-CD3EAP

Genes (59): DEFB128, CPEB4, CYP4V2, DARS1, COX7C, CTR9, CTCFL, COX7B, DAD1, CYB5R4, CYB5R3, CYTH2, DCLK1, CSE1L, DDIT3, DDX24, DERPC, CTXN3, DENND5B, CSTA, CXCL2, DCAF11, DEFB104A, DECR1, DDX39B, DEXI, CSNK2A1, DCBLD1, COX8C, DDAH1, DAGLB, DBP, CPSF6, DCTN5, DGAT1, CRCP, CTSB, CXCL9, DBNDD2, CRTC2, CSRP1, DAPP1, CTBS, CRYGB, CPVL, CTNNBL1, CWF19L2, CTU1, D2HGDH, CXCL3, CSRP3, CT83, CPSF2, CYB5R5, CYC1, CTSC, DDRGK1, CYCS, CXCR2
Column: mjad044_supplemental_file.pdf-33-COX19

Genes (51): EIF4E2, EAPP, DIS3L2, EFCAB11, DYNLRB1, DNAJC19, DUSP28, DTL, EMC6, EIF2AK3, DTNBP1, ELK3, DHRS2, EIF2B5, EEPD1, DPM3, EGFR, EIF3L, EIF5A, EFNB1, EIF4EBP2, DONSON, DHRS12, EIF5A2, DIDO1, ELF4, DNM3, EIF1B, DTD1, DNPEP, ECHDC1, EIF2S2, DLG3, DPYSL3, ELP5, EIF3G, ELF3, EIF3H, DPM1, EBPL, EDIL3, EHD2, DUSP22, DHX16, EIF3D, DSCC1, DHRS4, DHX38, ELP2, EIF2B2, DHRS1
Column: mjad044_supplemental_file.pdf-34-DHDH

Genes (61): ENSA, FAM209A, EXOSC9, FAM177A1, EXOC2, FBXO34, ENTPD6, EXPH5, EXOSC4, GARIN5A, FHIP1B, ESRRA, FDFT1, FBXO38, ENPP2, FCF1, EPN1, EXOC5, FAM81A, FBXO48, FAM8A1, ENTPD4, FAM13A, FARSB, FAM124A, FAM89B, FBXW11, ERO1A, FBXO5, EPM2A, FBXL12, F11R, EXT2, ENC1, ENOX2, EXOC1, FAU, FBXO3, FBXO32, FBXW8, EPRS1, MIMS1, FAM3A, ERG28, ETFB, FAM20C, FAM227A, EZR, FAM171B, ZBED8L, FBXL4, FAM216A, FCRLA, ETFBKMT, FASTKD1, RUMY1, FARS2, EMP3, ERO1B, ESR2, FADD
Column: mjad044_supplemental_file.pdf-35-EMC9

Genes (52): FECH, G6PD, FERMT1, FIGN, FRYL, FGGY, FIG4, FYB2, GATC, FDXACB1, FOXM1, FNDC3B, GABARAPL2, GGCX, GARS1, FOSB, FRK, FXYD3, FRS2, GALNT3, FKBP9, FEZ2, GHITM, GEMIN8, FSCN1, FICD, GFM2, GDE1, GGPS1, FITM1, GCNT2, FGD4, GEM, GALNT18, FLOT1, GART, GABARAPL1, GDF9, FIZ1, GCH1, FXYD6, GAD1, GABRG1, FIBP, GADD45G, FKBP3, GAMT, FKRP, GGCT, FMC1, FRMD6, FOXN3
Column: mjad044_supplemental_file.pdf-36-FDPS

Genes (52): GMNN, GPN2, GPANK1, GSKIP, GPALPP1, GPR63, GRB10, GZF1, GPR137, GOLT1B, GNPDA2, H4C6, GORASP2, GRWD1, GTF3C5, GYS1, GSS, GMDS, GPR160, GRM5, GNAO1, HAUS4, GLRX, GLI4, QTMAN, GTF3A, GTF2E1, GTPBP1, GPX2, H3C8, GON7, HDAC8, H3-3A, GPRC5A, HAUS3, H3C11, H2AJ, GPATCH4, HDDC2, H2BC10, HEBP2, GUF1, GOPC, HACD2, HAS3, GPATCH2L, H2BC26, HERC6, H2BC13, GTF2H3, GTF2H2, HECA
Column: mjad044_supplemental_file.pdf-37-GID8

Genes (55): HJURP, IER5, HHAT, IGF2, IFT52, HMGN5, HTR7, IL2RG, IGF1, IFIT3, HOMEZ, IER5L, ILF2, HNRNPDL, IFT25, HEXIM1, HNRNPU, HLA-B, INTS6L, HOMER1, HS2ST1, HIBCH, HSPA5, HSPA1B, HFE, INTS7, IFNGR1, IBA57, HMGN3, HLA-A, ILK, HJV, HPGD, HSD11B2, IARS2, HPRT1, IL19, HIVEP2, IL1A, IGFBP7, HMGXB3, HIGD2B, IGF2R, HPF1, HK1, HMGN4, HMGCL, HNRNPUL2, HMBS, HHLA1, IFI44L, HSD17B8, HRG, INTS14, IFI44
Column: mjad044_supplemental_file.pdf-38-HES1

Genes (62): KDM6B, JOSD1, KIZ, KLK8, KBTBD7, IQCB1, MATCAP1, JARID2, KLHL42, MATCAP2, ITFG2, JMJD4, KIAA0513, KLHL23, IPO9, ITFG1, KCTD20, KLC2, KRTCAP2, KDM5B, KCTD3, KLK10, KCTD18, KRT15, ITGB6, JAGN1, ITGAV, ITM2C, IRF9, KATNAL1, KCTD16, KIF14, KHNYN, KCTD4, KLF11, KRABD2, ITPRID2, KLLN, JMY, KLK11, KBTBD2, IRF3, KCTD10, ISG20L2, JPH2, KDM4A, KIAA0040, KCNMB2, IRF2BPL, KPTN, KANSL1L, ITGA2, KLK1, KIFBP, KHDC1, KBTBD3, KIAA1191, KLF3, KIF4A, KLHL38, KIAA0753, IPO4
Column: mjad044_supplemental_file.pdf-39-IPO13

Genes (58): LTO1, MALT1, MBD6, MAP3K7, METTL6, METTL8, MGAT2, MEPCE, METAP1, MAP1LC3B, MARVELD2, MAIP1, MAP2, LRRC57, MEAK7, MACROH2A1, LY6D, MBD5, MECOM, MARCKS, MBIP, MAGEF1, LYSMD3, MCM7, MB, MAGT1, MAD2L1, MGAT5, LRRC8B, METTL3, MED10, METTL17, MAPRE1, MDH1B, SLC71A2, SLC33A2, LTA4H, MBNL3, MEAF6, MAX, LTBP2, LRRN4, MCTP1, MAL2, MAST4, LRRC8E, MEF2C, LSM2, MCPH1, MED21, MBOAT1, MDP1, MED6, LRRC31, LYAR, MAPK14, MARCKSL1, LSP1
Column: mjad044_supplemental_file.pdf-43-LRRC14

Genes (59): NDRG1, MYO5B, MTHFD1L, N4BP2, NEDD9, MRPL49, N4BP1, NBPF20, NAPG, NFXL1, MTIF3, NCEH1, MTMR1, MRPS17, NAPB, NFATC4, MUS81, NAP1L5, KGD4, NEU3, NELFCD, NEDD1, MSN, MTURN, N4BP2L2, MTMR2, MTA2, MRPL50, NAGLU, MRGPRD, NAP1L4, NAALADL2, NEURL2, MTMR3, MSL3B, NFS1, MUC1, NAGA, NEK1, MTFMT, NDUFA1, MTRF1, NBN, NCSTN, MT2A, NCBP1, NEDD4L, MYL12A, NEK3, NDUFB4, MTERF1, NANP, MRPS6, NDUFV3, NDUFA7, MRPS31, NFYC, NDUFS2, MRPL1
Column: mjad044_supplemental_file.pdf-45-MRGBP

Genes (62): NUDT3, OR5AR1, OR52B4, NUTF2, OR52I2, NOTCH2NLA, NIF3L1, NRP2, NOP9, NMRK1, OFD1, NUDT21, NUDCD1, NUPR1, NOL7, OLA1, OR10A5, OPHN1, OR4L1, NHS, NOX4, ORC6, NME6, NIT2, OAS1, OR4N2, NR1H2, OGT, NLRX1, NHLRC3, OASL, OR2G2, NUBPL, NR4A2, OR52I1, NONO, OR10A7, NRL, NUDT15, NIN, OR56A3, NOL3, NUFIP1, NTRK2, NPTXR, OAT, OR2AK2, OCLN, ORC3, NKIRAS1, NR2C2, NUAK2, NUP50, OGFOD1, OR56A5, OR1L1, NLN, NUMA1, NMRAL1, NIPAL2, NHEJ1, NT5E
Column: mjad044_supplemental_file.pdf-46-NFYC-AS1

Genes (58): OSTM1, PHKA1, PEA15, PEX19, PARP6, PABPC4, PDF, PEBP1, PHIP, OST4, PARPBP, PEF1, PHACTR2, PHOSPHO2, PALM2AKAP2, PHF20L1, PGM3, PCBP2, PFAS, PAICS, PGAP2, OSER1, PABPC1L, PHLDA3, PDS5A, PGBD1, PCSK5, PAGR1, PARD6B, PHLDA1, PES1, PDE6H, PATZ1, PACS1, PANX1, PGAM1, PELI2, PET117, PABPN1, PCF11, PDK1, OXA1L, OSGIN2, PDLIM5, PDRG1, PELI3, PEX7, PCMTD2, PHACTR1, PARP2, PGLYRP3, PAN3, PDP1, PCNX2, PA2G4, PCNX4, PDCL, PCIF1
Column: mjad044_supplemental_file.pdf-47-ORMDL2

Genes (60): PPP1R3F, PPP1CC, PLPPR2, PPP1R7, PJA1, PLK2, PLEK2, POC5, POU2F3, PLEKHJ1, POLR3GL, PIP4P2, PIGO, PPIL3, PPP1R16A, POF1B, PIGY, POGK, PIGG, POLK, PICALM, PLCB3, POLR3G, PIP4K2C, POLE3, POLR1D, PKIG, PM20D2, PNRC1, PIGN, PPIL4, PLA2R1, PPP2CB, PLD1, PPT2, POLR3D, POLE2, PIGM, PI4K2B, PKP4, PIH1D1, POP1, PIGT, PPAT, PPP2R5C, PPP1R14C, PPP1R17, PIK3R1, PLAGL2, PLSCR3, POM121, PIP4P1, POLR2L, PPCS, PPP2R3C, POLD4, PIM2, POLN, PLEKHG1, PPP2R1A
Column: mjad044_supplemental_file.pdf-48-PHOSPHO2-KLHL23

Genes (63): RAB1B, RALA, PSEN1, PUM1, PRR15, PSMG2, PSCA, RABGGTA, PYDC5, PRPF6, PYCR2, PRDX5, PSMB1, PYURF, PSAT1, PRKACB, PRNP, PRPF38A, PREPL, PRRT1, RAD50, PSME2, PRKN, PSME3IP1, PSMD10, PRND, RAE1, PRKAB1, PRP4K, RALY, PYGL, PRRG2, PRDM4, PTPN1, RAB9A, RAET1L, PSMA6, PRMT5, RAP1GDS1, PRORP, PRCP, PTOV1, PTK6, RAB3GAP2, RALGAPA2, RADX, PTPRR, RABIF, PTGR1, PYCR3, RAP2B, PSMA7, RAB2B, PRR12, PSMA1, PTGR2, PRPF39, PRRC2A, PSMC6, RALGAPB, PREP, PSMB7, PRR14L
Column: mjad044_supplemental_file.pdf-49-PRAME

Genes (61): RNF144B, RNASE1, RBAK-RBAKDN, RGL2, RBM45, RNF34, RMC1, RFESD, RBMX, RBM25, RBM14-RBM4, RIOK2, RBBP9, RBM4B, RNF113A, RNF227, RNF31, RELL1, RNF8, RECQL4, RNF114, RASA1, RCE1, RBMX2, RNF121, RBM4, RHBDD3, RBM14, RNF217, RNF212B, RMND5B, RNF4, RBM8A, RNASEH2C, RNPEP, RIOX1, REPS1, RIPK2, RELA, RBCK1, RASSF8, RMI2, RBMS1, RBM47, RBM3, RBM41, RBFA, RBBP7, RNF130, RIOK3, RNF14, RDH11, RESF1, RASL11A, RNF216, RFXAP, RBIS, RNF24, RIPOR2, RBM15B, RBAK
Column: mjad044_supplemental_file.pdf-50-RAPGEF4

Genes (51): RSPH3, RPL27, SCFD1, RPP21, S100A13, SDR39U1, RPS13, RPF1, S100A2, SACS, RRP7A, RWDD4, RPN2, SCP2, SCN11A, S100A14, SEPSECS, SCO1, SCAF4, RPL6, RPS23, RPP40, SCFD2, SDC4, SEC61A1, S100P, RPA2, SAP18, RPS29, RTN3, SEC22A, RPS4X, METTL25B, RREB1, SDC2, SAP30, SEC23A, SAE1, SEC62, RRP15, RPL17, RTL8C, SAMD9, RPP25L, SDSL, SAMD12, RRAGC, ROPN1, SENP3, SAR1A, SERAC1
Column: mjad044_supplemental_file.pdf-51-ROMO1

Genes (61): SIGMAR1, SLC9A7, SLC44A1, SIX4, SLC4A4, SFT2D2, SH3BGRL, SLC25A32, SF3B4, SLC6A16, SLC25A4, SLC25A44, SINHCAF, SLC25A43, SLC24A1, SLC25A51, SHARPIN, SLC25A30, SIPA1L1, SIAH2, SLC35F2, SLC25A21, SIRT3, SLC1A5, SERPINB6, SLC35A1, SFT2D3, SLAIN2, SLPI, SERPINB8, SIK2, SLC17A1, SLC6A8, SLC12A4, SLC18B1, SLC25A14, SLC5A3, SETD3, SLC2A1, SLC39A1, SIRPA, SESN3, SMIM8, SLC25A45, SF3A1, SMOX, SMIM14, SLC7A1, SERPINB5, SLF1, SLFN5, SERPINE2, SLC30A9, SERPINC1, SLC10A3, SIX1, SLC34A2, SLU7, SLC38A6, SMC5, SMIM13
Column: mjad044_supplemental_file.pdf-52-SERPINB1

Genes (40): SRD5A3, ST3GAL1, SPRYD7, SREBF2, SOAT1, SRP14, SS18L1, SP140L, SPTLC1, SRD5A1, STAC, SS18L2, SSBP2, SNAPIN, SNX30, SNIP1, SSB, SNCG, SNW1, SNRPF, STAG2, SP5, SOS2, SOX4, SPC24, SNX15, SPHK2, SNRNP70, SOX15, SPATA13, SPATS2L, SRPK1, SPTLC2, SSH3, SRP54, SMYD3, SSR1, ST13, SPATA4, SNRPB2
Column: mjad044_supplemental_file.pdf-53-SMYD2

Genes (59): TARS1, STRN3, STIM1, SUGT1, SYVN1, SUPT6H, STYX, STX8, STAU1, TBC1D22B, TANK, TBCA, TFAP2C, TBP, STK4, TENT4B, STPG2, TAF9B, TBC1D32, STK38L, TENT4A, STK38, SUPT7L, STING1, TAF1A, TENT5A, SYT8, TESMIN, SYNJ2, STX16, TECPR2, SUCLA2, STARD4, STIP1, STX5, TDP1, STK35, SYS1, TAX1BP3, TERF2, SUDS3, TCEAL9, STON2, DYNLT2, TBC1D10A, TAS2R39, TASP1, TEX2, SYBU, TAF5L, TEP1, STK39, TAF1, TAF6L, TAF10, TERF2IP, TEC, TFAP2A, TAGLN2
Column: mjad044_supplemental_file.pdf-54-STARD13

Genes (62): TMEM126A, TMEM223, TMEM253, TINF2, TOR1A, TOMM22, TMCO6, TMED8, TMEM212, TLNRD1, TLE5, TLR3, TOMM70, TMEM14B, THEM6, TMEM238, TMEM254, TMEM53, TMEM69, TLE4, TIMM10B, TPM3, TM7SF3, THTPA, TMEM81, THPO, TIAL1, TIGD6, TMEM182, TMEM164, THEM4, TNK1, TM7SF2, TNFSF10, TPGS2, THOC2, TPP1, TMEM260, TMEM171, TMED3, TIGD1, TMEM126B, TMEM230, TIFA, TFG, TMEM219, TNFRSF19, TMEM14C, TMEM187, TP53RK, TOX4, TMEM161B, TMPRSS4, TNS4, TM9SF1, TMEM71, TNFSF13, TPD52L2, TMEM156, TMEM65, TOMM34, TOP1
Column: mjad044_supplemental_file.pdf-55-TFB2M

Genes (61): TTC21B, UBE2A, TSPAN14, UBE2L5, UBL3, UBTF, UHMK1, UBL5, TRIM25, TRIB3, TTC12, TRMT1L, TRIM6, TRPS1, TRNT1, TRAPPC1, TXN, TRIM28, TUT1, TRIP12, TXNDC11, TRIM21, UBR3, U2AF2, TXK, UFM1, UBE3D, UBE2M, TRIM2, TSPYL4, TRIOBP, TRIM23, TRAPPC9, UBR7, UBE2T, UBE2K, TRPM6, TUBB1, UGT3A1, TTLL5, TXNIP, TTLL12, TRAF3IP3, SKIC3, TRAPPC11, TTC4, TRIM6-TRIM34, UBE4A, UCKL1, UBFD1, TSKU, TRMT6, TUBB4B, UBA5, UBR5, UBE3B, TUBB, UBA1, TSPAN31, TRMT11, TSTD3P
Column: mjad044_supplemental_file.pdf-56-TRAF3IP2

Genes (60): USP17L29, WBP4, WFDC3, YTHDF2, VCPKMT, VPS51, YRDC, WIPI2, USP33, VMA21, WARS1, VEGFC, WWOX, UQCRQ, YY1AP1, YKT6, UTP4, USP17L28, UTP23, UMPS, WRNIP1, USP17L27, WDR1, WAPL, XRCC5, YAP1, WDR89, VAPA, UST, VBP1, UPRT, VTA1, USPL1, YES1, WDFY1, YIF1A, UROD, USP17L24, WDFY2, UNC79, UQCR10, YARS2, USP28, USP17L30, WDR5B, VRK3, USP17L25, WHRN, USP17L5, UQCRB, WDR41, XIAP, VAPB, VPS28, VPS4A, UNC50, USP17L26, WLS, WDR45, WDR83OS
Column: mjad044_supplemental_file.pdf-57-ULBP3

Genes (61): ZKSCAN8, ZFYVE16, ZDHHC3, ZHX1, ZDHHC4, ZNF417, ZNF169, ZC3H4, ZNF335, ZNF24, ZNF397, ZBTB2, ZDHHC9, ZNF234, ZNF18, ZFP91, ZNF124, ZDBF2, ZNF304, ZNF223, ZBTB24, ZNF419, ZNF324, ZNF160, ZCCHC9, ZNF200, ZFP28, ZKSCAN5, ZNF266, ZFP36L2, ZDHHC14, ZFHX2, ZNF264, ZFP36, ZMYND8, ZNF10, ZNF292, ZNF12, ZC3H12A, ZDHHC16, ZFYVE1, ZNF221, ZNF165, ZNF416, ZNF346, ZNF423, ZBTB45, ZNF16, ZDHHC15, ZNF274, ZNF329, ZFP36L1, ZNF354B, SCAND3, ZNF182, ZNF3, ZHX1-C8orf76, ZMYM3, ZNF219, ZBED3, ZNF337
Column: mjad044_supplemental_file.pdf-58-ZAR1L

Genes (49): ZNF845, ZNRD2, ZNF765, ZNF460, ZNF622, ZNF558, ZSWIM1, ZNF552, ZNF616, ZNF692, ZNF770, ZNF524, ZNF816, POLR1H, ZNF841, ZNF7, ZNF688, ZNF773, ZNF791, ZSCAN32, ZNF765-ZNF761, ZSWIM9, ZNF805, ZNF584, ZNF45, ZNF816-ZNF321P, ZNF837, ZNFX1, ZNF827, ZNF627, ZNF747, ZNF766, ZNHIT6, ZNF649, ZNF75A, ZZZ3, ZNF658, ZNF672, ZPR1, ZNF550, ZSCAN26, ZNF57, ZNF700, ZNF512B, ZNF655, ZNF483, ZNF787, ZNF687, ZSWIM3
Column: mjad044_supplemental_file.pdf-59-ZNF446

Genes (47): EXOSC6, SUPT20H, RPSA, OCIAD2, PSMB5, DEK, DCAF17, RPL13A, KLF7, WASF1, EED, WDR74, RPL10, PPIF, JUNB, SOCS4, BAZ1A, ATRX, RNF6, AZIN1, EIF4E, NEK7, MMP13, ODC1, KLF10, PHC3, FAM91A1, SNRPB, CETN3, PHF5A, MCL1, TP53, ALG5, DDX60L, PRKCI, ARRDC3, ARSK, RRAS2, SLC39A4, SUPT16H, RLIM, GNPNAT1, FZD6, OXR1, ACTL6A, ENY2, GPD2
Column: mjad044_supplemental_file.pdf-61-Unnamed_0

Genes (57): DDHD1, PTPRA, ADM, POLA2, SMAD1, INTS6, PSMA3, MRPL35, RPL36A, HNRNPAB, SETD6, YWHAB, RAD21, EWSR1, TBC1D31, RPL12, RBM39, JUN, RPL37A, HECTD1, NT5DC1, IST1, RPL27A, PKN2, ZNF322, CDC50A, HNRNPA1, IMPDH2, SCAF8, EIF4G2, WDHD1, COG3, TWSG1, PGBD2, TRMT5, SP100, RCBTB2, PPWD1, GORAB, HNRNPC, CREB1, ZNF580, BCL2L2, HSPA13, ETNK1, MIOS, TYMS, YLPM1, NR1D2, EIF1, MOCOS, SP3, WTAP, RNF146, SRSF8, GADD45A, CHD1L
Column: mjad044_supplemental_file.pdf-62-IL18

Genes (56): EIF2S1, IVNS1ABP, MAT2B, UBE2E1, MRTFB, NRDE2, L3HYPDH, KRT18, ZRANB3, RALGAPA1, CCDC59, YWHAQ, SCAMP1, HNRNPA0, HNRNPK, OCIAD1, MAP4K5, SEC23B, THOC1, BET1L, CITED2, RBM12B, RPL5, ATF4, RB1, IPO8, NEMF, ECT2, HSPD1, PLS1, YAE1, DDX5, TRA2B, CCDC50, TMEM165, PRSS23, SET, C2CD5, PDCD5, RCC1, MED4, UAP1, RPS26, KPNA1, TRMT10C, PPIA, SMCHD1, G3BP1, ZNF557, ZBTB6, SRSF7, POLR3C, HIF1A, SRSF3, CNPPD1, ESD
Column: mjad044_supplemental_file.pdf-63-GNG5

Genes (55): DHRS7, ATG5, TGIF1, COX18, PSMG1, NFE2L2, RASA2, DIAPH3, RRM2B, RNF13, MTERF3, ABHD5, MSH3, RTL6, SERP1, FNDC3A, NFYB, MID1IP1, ZNF525, TRIM52, CRADD, NR3C1, RMDN1, CCNG1, CLN5, ZFAND5, NABP1, AMZ2, SOD2, MRPL40, DDX59, TRIP11, HERPUD1, ASTE1, PTBP3, BZW1, RANBP9, CCDC125, BUB3, HEXB, PTPN2, SAYSD1, RNF19A, STX7, C12orf57, CCDC122, DMTF1, JADE1, GTF2A1, COQ9, DUT, C6orf120, NDUFV2, TNPO1, PNRC2
Column: mjad044_supplemental_file.pdf-64-COMMD6

Genes (39): H4C4, PON2, SGK1, AKR1C1, MAPDA, H4C5, ENPP1, H2AC8, OPN3, FOXQ1, H4C15, H4C8, FOXC1, SETDB2, WDR44, LACC1, TXNRD1, NQO1, DNAJB9, BTBD3, H3C1, H2BC18, AKR1C2, UGDH, H2AX, SEPTIN7, KRCC1, H2AC20, TMEM263, EIF4A1, ZBTB4, H3C13, H4C14, H2AC14, H1-5, H4C11, CCPG1, H2AZ1, FBXO30
Column: mjad044_supplemental_file.pdf-65-RBM26-AS1

Genes (17): RPL36A-HNRNPH2, PIGW, SPATA1, SEPTIN2, H1-10, H2BC17, MARCHF7, CCN1, SETDB2-PHF11, H2BC15, RO60, RBFOX1, DIPK2A, H1-2, ESRRG, H2BC8, H3C7
Column: mjad044_supplemental_file.pdf-66-RNU12

Genes (35): RAD51, MYC, TP53I3, MRE11, PALB2, DRAM2, SERPINE1, ATR, GADD45A, PML, RPA1, RAD50, TP53, APAF1, XRCC4, YWHAB, BRCA1, BBC3, MDM2, TP53AIP1, BRCA2, YWHAH, PRKDC, BAX, PMAIP1, NHEJ1, KRAS, NBN, CDKN1A, NRAS, PIDD1, PREP, LIG4, ATM, RPA2
Column: mjad044_supplemental_file.pdf-67-Gene_symbol

Genes (15): XRCC5, SFN, CCNE1, DRAM2, CDK2, RPRM, GADD45A, FANCC, SESN1, SESN2, RRM2, YWHAQ, GPX1, ERCC5, XPC
Column: mjad044_supplemental_file.pdf-68-Gene_symbol

Paper: PMC10960568
